Paper: PMC3605708
Source: Rummagene, which extracts columns of genes from supplementary tables. Genes are given as human symbols even where the study used another organism, and not in the table's order.

Column: v1.xml-Table_1-Target
Genes (8): IGF1R, MAP2K7, TNFSF10, EGFR, PDGFRB, VEGFA, HDAC9, SRC
